Paper: PMC10101321
Gene lists read by software from the paper's tables and supplementary files (Rummagene). Names were converted to human gene symbols, whatever the organism studied; row order is not kept.

Column: KAUO_2_2166722.nxml--Target
Genes (5): CHMP4A PIP4K2C CHMP4B CHMP4C TFEB
